Paper: PMC10618116
Source: Rummagene, which extracts columns of genes from supplementary tables. Genes are given as human symbols even where the study used another organism, and not in the table's order.

Column: main.nxml--Cell_line
Caption: listed several SL gene pairs labeled as positive among the top 100 prediction results (**Table 3**)  SL pairs with the positive label in the top 100 predicted resultsBCL2L2WEE1UBCMAPK3PARP1PARP2MCL1
Genes (7): AKT3 BCL2L1 BCL2L2 MAPK1 MAPK3 MCL1 PARP1

Column: main.nxml--Gene_A
Caption: listed several SL gene pairs labeled as positive among the top 100 prediction results (**Table 3**)  SL pairs with the positive label in the top 100 predicted resultsBCL2L2WEE1UBCMAPK3PARP1PARP2MCL1
Genes (7): BCL2L2 MAPK3 MCL1 PARP1 PARP2 UBC WEE1

Column: mmc2.xlsx-A375-The_top_100_predicted_SL_pairs_in_A375
Caption: Supplementary material
Genes (22): AKT3 ATP8B1 B3GALNT1 BCL2L1 BCL2L2 CAMK1D CDKL3 DGKE FN3K GRK3 MAP3K8 MAPK3 MCL1 NEK3 PARP1 PARP2 PLAU PNPLA4 RNASE4 SOX9 STS UBC

Column: mmc2.xlsx-A375-Unnamed_1
Caption: Supplementary material
Genes (18): BCL2L2 CAMK1D CDKL3 FN3K GRK3 MAP3K8 MAPK3 MCL1 NEK3 PARP1 PARP2 PLAU PNPLA4 RNASE4 SOX9 STS UBC WEE1

Column: mmc2.xlsx-HT29-The_top_100_predicted_SL_pairs_in_HT29
Caption: Supplementary material
Genes (15): ADGRL1 ARL4C CDC42BPB CSNK1E MAP2K1 MAPK1 MAPK3 NT5M PARP1 SEPTIN6 SPHK1 TBC1D17 TESK1 UBC UBE2L6

Column: mmc2.xlsx-HT29-Unnamed_1
Caption: Supplementary material
Genes (15): ARL4C CDC42BPB CSNK1E MAP2K1 MAPK1 MAPK3 NT5M PARP1 SEPTIN6 SPHK1 TBC1D17 TESK1 UBC UBE2L6 WEE1

Column: mmc2.xlsx-A549-The_top_100_predicted_SL_pairs_in_A549
Caption: Supplementary material
Genes (32): ACSM3 ACSM5 ADAM8 ADAM9 ADAMTS7 AKT3 ARF5 ARHGEF28 ATP2C2 ATP4A ATP8A2 ATP8B3 B3GNT3 BRCA2 CAMK1G CAPN2 CAPN9 CDK3 CDK6 CEACAM3 CEACAM4 CEACAM5 CEACAM7 CPB1 CPNE6 DNM2 ECEL1 ERBB3 GZMM HARS2 HCK HK2

Column: mmc2.xlsx-A549-Unnamed_1
Caption: Supplementary material
Genes (70): HK2 HK3 HKDC1 ITK KCNA5 KCNC2 KCNC3 KCNG1 KCNH4 KCNH6 KCNS1 KCTD9 KDM5B KDM6B KLHL20 KLHL28 KLHL3 KMT2B LCK MAP2K1 MAP2K4 MAP4K2 MAPK3 MARK2 MARK3 MARK4 MATK MME MMP16 MMP25 MMP8 MMP9 MST1 PARP2 PLCB2 PLCD1 PPIL2 PRKCI PSG1 PSG11 PSG3 PSG6 PSKH1 PTK2B PTK6 PTP4A2 PTPRC PTPRD PTPRF PTPRT RHOG RHOQ RPS6KA4 RPS6KB1 RPS6KB2 SCAMP4 SCAMP5 SGK1 SGK2 SSH3 STK4 SULT1B1 SULT1C2 SULT1E1 TGM1 TGM3 TMPRSS3 TRHDE WWP1 YES1
